Paper: PMC10613028 (part 2 of 2)
Source: Rummagene, which extracts columns of genes from supplementary tables. Genes are given as human symbols even where the study used another organism, and not in the table's order.

Column: Table1.xlsx-Supplementary_Table_S1-GeneSymbol
Caption: Click here for additional data file
Genes (2382): ZMYND12, CASKIN1, GDE1, NES, GRIK2, SNX21, DNAH10, TMSB15A, P2RX7, ORC4, SNAP25, CPNE6, NSA2, MCTP1, NPPA, C1QB, PRAP1, AKNA, ADAMTSL1, CFAP410, GAL, CD4, KCNAB2, TMED7-TICAM2, TFAP2A, JAKMIP1, FBXO15, TUBB2B, ZFTA, TPO, KCNN2, FGF2, UBE2I, PPP1R2, GALNT6, DPY19L3, SOHLH2, SET, CPLX3, MCM8, CACNG7, CIITA, GPC5, LDHB, WDFY4, TEX44, CCDC88C, CD248, OXR1, IGSF9, SLC19A3, ZNF790, GPR32, SHANK1, NTM, IDO1, DMRT1, PTGDS, CDH22, TRMT10A, ZNF549, HBS1L, ENPP4, OR6Q1, SLC45A2, AVP, PGLYRP2, CT83, GNG3, GALK1, BLK, F3, DHRS11, MYO18B, IL7R, AHNAK2, PPDPF, IL17REL, ALAS2, KRABD5, KREMEN1, AGER, HMX2, RCHY1, ZNF415, FAM184A, CRACR2B, KPLCE, LTB4R2, WFDC1, ENTPD5, OTX1, AHR, CYB5R5, SNRPN, CIMIP2A, ARL5C, EEF1A1, ZNF816, HDAC9, SH3BGRL3, C1QTNF4, OR52N5, CLK3, CCNYL1, ARHGAP21, ANGPT4, AXIN2, C1QL2, PRRX1, ANKMY1, SLITRK6, ERICH6, DEFB108B, DAAM2, KCNG3, TTLL5, PPFIBP1, KDM5C, FBLL1, STARD8, HSPG2, PAK2, GTPBP10, C12orf75, CNOT4, NLGN4Y, NSG1, C2CD4B, CSF3R, PITPNC1, KDM4C, SPATA6L, CMPK2, PRSS35, TRMT61A, MAN1B1, DTWD2, SLFN5, ACTR3C, PVR, CIMIP6, NRXN3, EVPLL, SLC17A3, SUSD4, NRG4, DLX2, SMPD3, CDH7, ELK1, OR2B11, LMBRD2, OGA, SPP1, SRPK3, NPM2, QRICH2, OSM, BLID, TRPV5, PLEK2, AAK1, ZNF880, ERO1B, ANKRD20A1, FAM47E, CRACDL, LRIT1, CELF3, CT47A11, PHACTR4, AQP1, TC2N, ICMT, ADGRL4, GRIN1, SERPING1, MYH11, OC90, LMLN, PABPN1L, DENND2C, ZNF646, MUC8, DESI1, KCNK7, SORCS1, GNG2, NCR1, WFIKKN1, VEGFA, F2RL1, TRIL, RBBP8NL, SPSB4, ADAMTS6, MROH2A, PCSK1N, FILIP1, OR1J4, RASGRF2, TPSG1, ACTA1, ASIC4, KRTAP5-2, JHY, RASSF10, PTGES3, IGFL1, DNAJB8, DPYD, RAB3C, SLC14A2, TET2, LECT2, PTGS1, PGM5, OPHN1, HIF3A, ANO8, IQSEC3, CD8B, FAAP20, TNNC1, CTSS, CEMP1, DTNA, KRT80, TOR2A, RASAL2, LHX9, ITGB1BP2, NDUFAF8, PPP1R1C, GK5, TNFSF4, EIF3M, SUPT20HL2, MRPL35, ACTN3, MYT1L, RUNX1, TCP11, SORBS1, CDH26, ANXA10, CERKL, SATB1, SCUBE2, KLHDC9, GATM, CHIC1, CNTN2, TNR, B3GAT1, PRR5-ARHGAP8, ZNF345, FBF1, GARIN1B, RNASE10, LAMB1, CXCL3, PPIL4, PLAC1, ZNF507, GLI1, HBQ1, LOC400499, CYP4A11, LCN9, POFUT1, TSGA10IP, EIF4G3, ENPP1, VASH2, ZYG11A, PRSS36, LCE1B, R3HCC1L, DYRK1B, ABCA7, GNAT1, KCNMA1, CXCL8, PRKACG, LDB1, GAB1, XIRP1, ADGRF1, KRTAP12-3, LAMP5, FBXL6, TNFSF8, GLYATL1, TP73, PPIL2, NR1I3, ISL1, SCN1B, TPRX1, IL33, TAGLN3, HUS1B, CCDC157, NEU2, CARD9, FAM161B, GNRH2, XDH, FBXO39, EBPL, PRAMEF7, MAP3K8, SMOC2, LIMD1, OR8D2, LRRC1, ULBP1, GRK3, BMP5, DOP1B, GZMH, JSRP1, SRP19, PI15, SIGIRR, FMOD, RELL1, KYNU, CRLF2, ERCC6L2, DSP, SCUBE1, PDGFB, NMU, ZNF300, ZNF493, KIF3C, ARHGEF15, PYCR2, ITPK1, TAF1D, PROSER2, ZNF10, PDE4DIP, SCNN1D, CHRNA3, TNFRSF10D, PHOX2B, CHRND, GUCY1A1, RGS5, ACSM5, KLRF1, CCDC158, MBD6, GPM6B, PCP4L1, PABPC1L, DOCK2, REP15, ITGB1BP1, RCVRN, MYH13, CAPZA2, MCAM, EMX1, PHLPP2, EREG, CARMIL2, PFDN6, ZFP82, SBNO2, ZNF367, MTCP1, FSCN2, TSPO2, DNAL4, HCN2, FGF22, EFHC1, ATP5F1E, PLEKHG4B, CHGB, OTUD6B, HAS1, NKAIN4, PLEKHN1, KALRN, MATK, C5orf46, RPP30, OR10W1, BEX1, SCARA5, HNRNPLL, STK32B, KLF2, CCL21, ARID3C, PANX3, IHO1, GZMM, CDC14C, INO80D, USP17L2, SCG2, PRAM1, TNRC18, ZNF705A, CDH4, PARP10, FAM110D, RARRES2, LBX1, DPEP3, INAVA, INS, PATJ, IGFBP5, ICA1, FBP1, LZTS1, OXNAD1, EIF4ENIF1, ROBO2, CA2, SFTPA2, ASRGL1, COCH, SLCO4C1, OR2T12, TEKTIP1, OSBP2, WDR87, DUSP8, CDHR5, CALHM2, MPRIP, HAUS3, ZAN, CXCL2, PABPC3, CLCN1, MAP7D3, CXCL1, DBX1, NR5A1, AP1S3, ZNF497, HDAC4, KATNBL1, PKP2, ALOX15, SMIM8, ERN2, CSF3, AQP2, WNT7A, GRIN2A, SYN2, GLP2R, ABO, FAM181B, MRPS18C, SMAP1, RPL26, MUSTN1, REEP6, ZDHHC8, PRRC2B, KIRREL3, SPATA19, ICAM5, TMEM82, OR1E1, BRD3, TNNI1, TVP23A, COQ8A, TNNT3, CASZ1, AQP12A, NPAS2, MPP7, WDR89, RLN3, RORB, TMEM156, SULT2A1, FUNDC2, WNT3A, MYEOV, PHOX2A, PTPRS, ARHGDIB, LILRB4, KRTAP19-2, MED23, RSPH1, POU3F4, ITGAM, IL17B, SLC35E4, OR4D2, TMEM150C, FAM163B, DNAAF19, NDOR1, UBQLNL, CYB5A, FXYD6, MED31, TRPM2, ELF2, MEP1A, NKX6-3, ENHO, KRTAP10-10, CCDC17, ATF7IP, TERF1, GABRP, STK3, ANO6, CAPN7, PRR13, NUP43, COL4A3, HSP90AA1, AQP6, ZNF169, LYPD6, SLURP1, GAGE7, GABRD, NTNG2, ADAMTSL2, SCG3, TMEM190, P2RX3, FAM187B, FMO5, ZNF7, EFCAB10, PPIAL4A, EDA2R, FKBP11, LCN1, KCNT2, TIMD4, SP7, DIO2, TNFRSF11A, CRTAC1, COQ5, ABCA3, MPP1, GABBR2, C1QTNF9B, GADD45G, GOLGA6L10, RNF144A, CHD5, STXBP6, NPR3, FOXJ1, TNIP3, TBC1D8B, INSYN2B, CFAP73, KIAA0408, MAMDC4, SLC6A3, PTCD2, MPIG6B, PRKAA2, TAF3, CYP2S1, MAGOHB, IGLL1, ECM2, SYPL2, PRLHR, FAM163A, GAS2L3, GTF3C5, ZNF460, LMO3, PSG5, ST3GAL4, OTUD6A, PRPH, DERL3, SOX13, SHC4, MAP1LC3C, KIAA1217, PTH1R, ZNF843, NMNAT2, SKIC3, FXYD3, COX6B2, CLEC16A, WDR3, PTPRN, KIR2DS4, ZNF214, NOX3, C21orf58, ESPNL, CPLX2, DNAJC6, STAT4, CLTRN, PAK1, NDC80, PLIN5, HAPLN4, PF4, RAET1E, CATSPER2, MYMK, ATCAY, JAKMIP2, LINGO4, ACSL6, KLK13, LRRC61, HMGCS2, ABI3, VGLL3, ALKAL2, FAM185A, CDC6, HASPIN, FGFR2, FGF17, TROAP, PAEP, BCL2, TOP3A, ZNF490, DNAH2, DRD3, RGS16, DRP2, MYOF, PRB1, TMEM184A, CRPPA, FRY, CLEC1A, NOC3L, BICD1, TSPAN7, TTC34, LETM1, XRCC3, ZNF132, CATSPER1, RASA4, GPR4, MDFI, KRTAP19-5, PSG8, SLF2, CBARP, PDZK1IP1, AXDND1, UNC80, ANKRD6, TMEM154, TAL1, FAM20A, BARHL2, RASD2, BLOC1S3, PCDH7, LSM14B, MUC4, SLC27A3, KATNAL2, BCL2L15, LRP1, CLCNKB, SHISA7, MROH1, FTMT, PLPPR3, UBASH3B, LST1, CES1, CNKSR1, HTRA3, BCOR, ARHGAP23, SYT13, BLZF1, DEFB1, CACNG4, PIP4K2B, PTPRCAP, LGI2, TLCD4, RNF125, UPP1, TCEAL2, SLITRK1, LUZP2, GTF2IRD2B, RETNLB, CDK17, PRG3, ARHGAP6, IL7, ASCL5, MGAT1, KRTAP9-1, IL17F, DNAI2, STK4, ZNF714, CHD1L, NOVA1, PTAR1, CA13, MSTO1, C1QTNF5, SHISA5, PTBP2, ZCCHC7, ANKRD34A, CLPSL1, SORCS3, STMN2, SLC2A9, GTF2B, ITGB3, CCNF, ZNF286A, COBL, PTGES, S100A1, RTBDN, NOX1, RPS3A, CPLX1, ADAMTS7, CYTL1, TMEM151B, NPB, LIME1, CFAP74, SNX3, TNFRSF17, FBXL19, ZNF236, CTSC, NUDCD1, KCNT1, CIMIP5, CD247, EMB, CNIH3, UMODL1, STXBP4, DIRAS3, C15orf62, BHLHA15, PLCXD3, TIPARP, PLIN2, RREB1, OCM2, ASB10, CLEC4C, WDR97, LHX8, ASCC3, KLHL27, DRGX, FBXL13, ZBTB12, DLK1, IGFALS, MT1H, EGFL6, DOC2B, IL17RB, KLHL15, CDKAL1, ZNF99, ADGRG5, UNC5CL, RXFP2, CYP3A43, HYAL1, RXRG, CITED1, MT3, MUC6, UBA6, CSNK1A1L, BCL11A, RET, PSG2, FNDC5, PKDCC, FOXP3, DENND1B, HCRT, CCDC166, FERMT3, WNT7B, FSD1, SLC66A2, LINGO2, SLC16A7, KRTAP1-1, PAQR3, HOXA10, NR4A1, FREY1, ASXL2, POPDC2, TENM1, SPC24, MTNR1B, BICDL1, GP9, KRTAP19-4, SMG7, RFX4, FAM50B, ADRA1A, ZNF461, TFAP2B, CDC73, ABCA10, MARCO, PADI6, GUF1, DCX, KITLG, FERD3L, LCN6, ARFGEF1, LCT, MICAL3, PRKCE, IL11, TSPAN11, HSPA8, GATA3, SBK1, UTF1, ZNF85, MMP3, ANKRD36, GIMAP1, IRS4, CACNA1C, UNC5C, TRIM54, AP2A2, ANKEF1, REG1B, CENPI, S1PR3, ZSCAN30, RNF216, TTLL4, CTH, EPB42, GPR152, PLCB1, ELK4, DHRSX, NUTM2D, ILRUN, PIK3C2B, TNFRSF8, RASIP1, NPFFR1, GNAZ, GGTLC1, L2HGDH, SLA2, BCL11B, CLIC3, CCDC183, SPN, APBA3, ZFAT, WASHC2C, CAMKV, TWSG1, MYL4, EGFR, HRK, NBEA, INCENP, GPR17, FATE1, MFSD6L, MPP4, GDAP1L1, GAD1, KMO, SERPINA3, ELMOD3, ARFRP1, KIF1A, IGFBPL1, RNASE13, ATOH7, EGR2, GLI4, ZNF451, FGF8, TEX22, SOX7, ELAVL4, CALCRL, POT1, RAPGEF3, PROSER3, YPEL4, ALPG, RPL10, CHAC1, NUTM1, GSTO2, SCN3B, OVGP1, PRR5L, NRP1, TRIM67, TSSK4, KCNH4, HROB, SF3B3, FCN1, IL1RN, PHYHIPL, GNG8, DMAP1, PAK6, RIC1, SPECC1, DIS3L2, EPG5, PRR3, PRR18, ZNF180, PDIK1L, ADCY10, NXF2, ATOH8, ELFN1, ZNF641, RBM33, FFAR3, SHD, ADARB1, TCEAL7, CISD3, ARID5A, CEBPE, RAB13, ARAP1, PALM3, TMEM102, RABEPK, LXN, CEACAM16, SEC61A2, SLC10A4, OR2H1, CRMP1, NEURL1, PLOD1, PGAM2, EVA1B, CCHCR1, SYNE1, CFAP36, PTPRR, CMTM1, TAS1R3, HMGN3, POU2F3, MPDU1, EBF1, KRT23, TUT1, TTC39A, GUCA1B, CEP44, CLEC4G, GSG1, FHOD3, HMGA2, GARIN5B, FANCA, IRAG2, PIAS4, CACNA1D, AFMID, PECAM1, IFFO1, DPP6, FLG, ARHGAP24, SRCIN1, MUC22, SAMD13, ARFGEF3, RAI1, TLR9, PNPLA5, CATIP, FAM222A, XKRX, SLAIN1, ARX, OR2D2, C17orf107, ARTN, AMTN, ACTG2, UCN2, SIDT1, RAB11FIP1, TDRD1, PCDHGB1, PRIMA1, GGCT, TRPM8, ARHGAP4, COX5A, ZSCAN25, KCNQ2, ITGB2, ACRV1, NOG, H2BC18, APLNR, SLC6A11, SLC4A1, NFKBID, SLAIN2, SPACA5, LRRC42, NKX2-3, B3GALNT2, REM1, RBM15, PTPRD, KIAA0040, CRHBP, ST6GAL2, MAG, GPR12, PCDHB4, CCL20, RASGRP4, APBB1IP, ZNF329, BOLA3, DYNLT4, FZD8, GRIK4, CDH13, LRFN2, PMPCB, TTBK1, GRB14, FLYWCH2, KIRREL2, TMEM273, WRAP53, F10, HES6, KLK10, KDM8, GPATCH3, LRRC26, COL16A1, OR2Z1, GPR25, PF4V1, DDC, MORN3, DBH, PRDM5, VSX1, EXOG, KRTAP5-4, BMP6, TTC9B, SORCS2, RIMS3, TXNDC2, SLC7A7, NLRP3, RIMBP2, LRRC38, GPC2, ZNF467, DNAI4, OOEP, CHAD, CHRFAM7A, ZNF551, FAM229B, S100P, WNT2, MEX3D, DAPL1, TCIM, FAIM2, CFAP119, DNAJC11, ARHGEF1, KANK3, DOK7, MBD1, RPN2, CIART, CEP85L, CASS4, SPATA45, NCF1, RPL27A, NEGR1, MYO15B, EDNRA, USE1, PHF21B, LRRC3C, BSX, MPV17L, HK3, WDR74, CAV3, H3C12, BPIFB4, FRMD3, FERRY3, ARHGAP28, SELL, SLC2A14, LOXL4, SLC25A21, GAP43, DEPP1, TMEM151A, PRSS2, POLR3G, HS3ST3A1, CLEC18C, MYOZ3, TSPAN12, SF3B2, NMRK1, KRTAP3-2, GCG, ASCL1, ARVCF, ARHGAP33, RPS6KL1, IGFBP1, RSPH9, DUOX1, TMEM231, VWA1, ARGLU1, WTAP, TUBAL3, RNF113B, C2CD4A, OR10H1, PANX2, ZBED1, SMN2, IL17A, ANGPT2, PDIA2, SUFU, SMURF2, LACTBL1, ZNF711, GPAT2, RNF222, TACR1, FANCD2, KRT81, ZNF599, SMIM15, RAB17, CD300A, AKT2, LCTL, FXYD2, CCL24, NOL4L, BBS1, KRT73, MXD4, KRTAP4-1, SERHL2, SLC4A9, KRTAP10-8, PVALB, OMP, SNRPE, SEMA6C, LILRA4, REC8, NCR3, MDM4, KIAA1671, GPR45, PGLYRP1, BTBD7, THSD7A, MAPK15, SH3RF3, BCAM, TBATA, CLEC4A, KRT8, H2AC14, ASTN2, KRTAP4-8, FAM162B, TTC16, DLGAP3, HELZ2, STAR, TTLL9, ST13, CDK13, A1BG, ZNF552, ADGRB3, KRT31, ELP1, UBD, CD300LB, PKD2L1, ADRA1D, FCN3, MYH6, CRB2, STARD13, BMP2K, ANKRD33, KIR2DL5A, TCP11L2, CXCR4, C14orf180, IPMK, CHRNB2, H2AC12, TRIML2, MSX2, RPL21, SLC37A2, PARD6B, ANK3, PRKCZ, HLA-DOA, PLEKHA6, GLYCTK, NUTM2A, IFITM5, NBPF10, XRCC5, EPB41L3, DACT2, ZDHHC21, TSPYL5, TTC39B, LKAAEAR1, PARP11, YJEFN3, IL37, CBX7, ADRA2B, RPS12, GHRHR, ANP32E, ATP2B4, DPYSL5, PLA2G6, RNF207, EXOC7, CACNA2D1, RUFY2, AP3B2, TLR5, NRP2, SNAP91, NBEAL1, USP27X, DACH1, CNKSR3, ZCRB1, COL11A2, SLC35D4, PPP1R12B, AGBL4, CDH5, RUNDC3A, MACROD2, APOA5, COL27A1, TTC36, DMBX1, KDM2B, FAAH2, GJB4, PAQR9, HS3ST2, SCGB3A1, WDCP, CPA3, CBLN1, NEFM, PSG1, RNF166, BDH1, SEC13, CC2D2B, ZNF569, PRDM1, MED18, SAXO6, CFAP107, POLR2F, PRSS50, CFAP58, DDX52, INHBA, LAPTM5, LIN28B, PBOV1, KRABD1, SVOP, E2F8, BBS5, DUX3, CELSR1, PHKG1, SEPTIN6, ZNF572, ZMYM6, KLC3, CSMD2, PTCRA, HNRNPCL1, CTC1, HSF2BP, DHDDS, RBP1, STRC, ZNF3, ISYNA1, ACBD5, PKIG, DMD, SCGB3A2, TSPY2, CTBP1, MMP10, RUNX1T1, POLM, TNNI2, SRRM3, NKX2-6, SGCD, ASB12, VCY, SLC6A13, TLX2, RPS6KA6, EPHA8, DES, MVB12B, WDR20, CD74, MMEL1, GCSAM, CLEC10A, XPNPEP2, FHAD1, PLA2G12B, C12orf42, ISM1, SELE, EWSR1, EMX2, ZNF814, DOCK3, KIFC2, ENDOV, MCMDC2, MTMR10, DAB1, ZNF736, CYP26C1, ITGA1, SLC4A11, AUTS2, AHI1, WNK2, COXFA4L3, ADGRG2, NDUFA6, PCDHA7, CFAP46, SPI1, MS4A15, SIRPB1, COL20A1, CCDC81, FGFBP2, DRICH1, PPP1R14C, KCNJ14, COL9A1, METTL16, VGF, KIF3A, KIR2DS2, ALOXE3, MTMR1, RGS18, RAB14, FAM217B, TMEM31, PRRT4, ATP1A3, LRRD1, CDRT15, CHN1, ATXN10, HNF4G, CLC, CBX2, LCE3E, ADGRD1, NCALD, SLC2A11, PDLIM3, ADGRD2, LPP, COL26A1, HRH1, ARHGAP42, BLNK, DISP3, OR51E2, LCE5A, GABRR2, SLC26A1, HS1BP3, MAST1, PCDHB15, SPINK6, SHC2, SNX22, CHM, SRRT, MMP1, FBXL17, IFNE, GOLGA6L6, ATXN2L, SERTAD4, JPH4, SYP, LRRC3, TCEANC2, CHRD, ZNF121, FTCD, IL1B, GK, TMEM63C, FGFR3, INMT, PHOSPHO2-KLHL23, SPEF2, KATNB1, EPHB3, MAK, FUT7, BPIFB2, ZNF365, ITIH4, GRHL1, OTC, BAALC, SLC38A6, ADARB2, NCF4, C8orf58, DNAAF2, SERP2, TM4SF5, MEDAG, LRATD1, POLE, CACNB2, MOG, SMIM24, GPR157, GALP, ADPRHL1, RAB4A, LRRC39, ANK1, HPD, BCL2L11, ZBTB20, TBL1Y, ALKAL1, MON2, FAM124B, LRRIQ4, MICU3, PDE2A, GYPA, PPM1A, ACTL6B, FGFR1, WDR33, RTN3, KIAA0319L, TET3, PIP5K1A, H2AC16, RBAK-RBAKDN, PLPPR5, QPRT, MYCN, LMTK2, KCNK3, STPG3, C20orf96, AS3MT, USP15, GH1, CLDN2, ZNF675, APOD, SSH1, ZNF546, SLC22A6, NSG2, PIK3R3, DMBT1, HCRTR1, ANXA9, TEX35, CATSPER3, ZCWPW2, UTY, BCO2, C6orf132, NCAPG, TPPP2, SLC35G1, S100A14, SERPINA1, CLBA1, MRPL30, MYH14, MAT1A, CD36, PLCG2, TBXA2R, CABP1, SYCN, SLC11A1, VPS52, PLAGL2, CSRNP3, HAND2, OXTR, ZNF780A, BTNL2, BCL7C, CYP2B6, CTDP1, PPP1R16B, CAMSAP3, ACOT11, SYT4, KCNJ8, AR, PLAAT5, HOXD3, PPP4R2, TEX36, FERMT2, MYADML2, CAMKK1, CNTRL, TYRP1, TJP2, EFEMP1, ARHGEF10, TNXB, IL36A, EPHX3, BEND3, SOD3, FGF4, GJD3, VSTM2A, ZNF165, VMO1, MYH7B, H2AC6, MFSD2B, KHK, EPHA7, SH3BP4, KLHDC7A, CCDC137, LSR, GBA3, CDX1, YAF2, CD79B, CEMIP, RNF32, SLC19A1, POMZP3, KRTAP21-2, CCL19, MATN4, GPR22, NXPH3, GRIA3, POU3F3, RBBP5, HBEGF, DUSP18, AREG, PDE6B, SYNPO2, KCNMB2, APOL4, PSPC1, KCNK6, ALX4, ADAM22, MAGI2, TGFA, RCOR2, NIPAL4, NPIPB3, TWIST1, SALL4, PTPRQ, IL18RAP, RNF152, HRH2, RAB27B, VIP, BTD, C8orf48, CHGA, LAMP3, SGO1, RORA, FNDC9, FIBCD1, RBM20, ME3, TMEM201, VPS50, KIF18B, GFRA1, MASP2, MEIOB, NR0B2, TGM6, PRSS3, BMP8B, DZANK1, OR6K2, DAND5, MYL10, PIGL, GPR143, KCTD7, ANKDD1A, LDHAL6A, ZNF727, INSM2, FLOT2, RETN, DSPP, MCIDAS, MYORG, SYNGAP1, GPR183, OTOF, KCNH2, KANK4, CYFIP2, LHFPL5, PSMG4, MAB21L1, CERS3, SPDYE5, NAPRT, ANKRD63, ZNF397, ZNF778, PCLO, LAMA1, STK17A, LRTM2, KIF21B, SRGAP2C, FGL2, CIB3, ADAM8, SLC8A1, GRM8, MUC5B, BMAL2, ASIP, YWHAE, TFPI2, WFDC12, ROR1, SH3PXD2A, ALOX5, ACP7, ARID1B, MLIP, IQCH, SLC17A9, CEACAM1, ADAT2, IKZF1, TNNT2, CAPN3, SOX2, ADD2, GPNMB, KLF6, SRSF11, BIRC7, RASGRP2, HNF1A, DRC7, PLA2G2F, CHRDL2, INPP4B, GDNF, MAGEB6, PDGFA, ZNF729, CELF4, OR2T1, KRTAP13-4, TSR1, CEND1, A2M, GNG4, PUS10, PCDHGA2, SMCP, NFIA, AZI2, PDCL2, FAM204A, UPB1, HSCB, CAPNS2, TMEM132B, ANKS1B, DUT, BEX4, KCNJ4, NEUROG3, MFAP3L, PPP1R18, PDPK1, IL1A, CTSK, SULT1C3, CD7, ING3, ACP4, DCT, LIPE, TSLIG2, MACF1, PHOSPHO1, SEL1L, CLEC3B, MAPT, ZSCAN12, TOR4A, MED20, S100A12, SLC13A3, CCDC181, OR10G3, MCM9, MSH4, STAP2, NKX2-8, ATG12, TIMM8B, CNN1, GPR63, NIPAL2, ARMH4, ABCD1, MARK1, CSF2, HNF4A, SHH, TH, DORIP1, SIGLEC11, PGBD4, KIRREL1, HHIPL1, GLI2, TMEM145, KLK6, CDH23, ARHGEF10L, TNPO3, KLHL41, TBC1D3, TGM1, SYCE1L, ELOVL7, TNK1, FAM156B, VIPR2, DNAJC5G, PAOX, SMG5, FRMD4A, ZNF530, CD300C, LTF, C11orf87, FEV, DHX34, OR5T1, REG3A, ELAVL3, ABCA6, CLTCL1, MCF2L, TAF13, SEZ6, SYNDIG1, DPP10, OSTM1, ATP2B3, NELL1, ANTXRL, INTS5, WHRN, PNMA3, MKI67, PCNX1, TRPC6, DNAJC21, CREB3L1, BEND5, OTUD4, ALDH7A1, SLC22A12, ABCC8, L1TD1, CCL17, ATRIP, PIK3CD, TMEM266, NRL, ANKRD46, COX7A1, STUM, LANCL2, SERPINA12, GABRG2, PDZD2, AKR1C4, PITPNM3, CXCL14, TFF1, CST3, OR2C1, ACP3, H2BC9, CENPP, TRIM36, CYP27B1, DUSP4, GAS2L2, DCBLD2, PSTPIP1, CHST6, MROH7, RSPO3, MYO1A, ARID5B, DOP1A, CYP4F11, ODAM, CA6, PRDX4, LRRN3, COL4A6, FOXI3, KRT14, CECR2, LCE3B, BTNL9, FMN1, HELT, ATP6V0D2, CCNT1, TLE1, RUNDC3B, CYTH4, TMIGD2, KIAA1328, XCR1, CEACAM20, DUOX2, XPA, KLHL28, ANXA3, SAT1, FAM177B, PAPLN, GABRB1, RBIS, PIK3IP1, ZMYND10, RIPK4, EPHA10, SYTL1, HMG20B, PCDH12, ANXA8L1, BRF1, CHIA, RPL29, CTAGE1, NANP, ODAD4, AMHR2, NXT2, SULT4A1, FGF1, RPL5, DRC10, CCL14, KRTAP3-3, FLT4, KIF5C, DPH6, DDX31, ADRA1B, FAM3B, RIMS2, MICAL2, NELL2, COL4A4, CTNNA2, P4HA3, MECOM, CFAP65, METTL6, SHROOM1, NGEF, GOLGA6L1, WDR45, LILRB3, H3C6, GABRB3, GJB6, RGS4, CCDC172, CCDC171, ZC3H12D, B3GNT7, VSIG10, OR10H2, SYT2, LCOR, ZNF311, INTS6, CTNS, MAP2, DNAJA4, GLIS3, IL21, CDKN2B, RGS2, INA, CCL3, HAAO, MELTF, FTCDNL1, MRPL12, FFAR1, USP2, CDX2, GREM2, AMBP, ACTL9, AFG2A, ADTRP, HLA-DRA, SLC22A4, ZNF562, CBLB, HNRNPA1, CACNA2D2, TAC1, HBA2, ANKRD33B, ADORA3, BIRC3, PITX3, OR51I2, RBBP9, KPNA5, ATP1A2, EPB41L1, CD209, FZD3, SSTR1, IGFN1, XRRA1, BTN3A2, C16orf86, SBK2, NBEAL2, MTUS1, GRIA4, MID2, SCTR, MZT2A, OSCAR, RABGAP1, NOTCH1, NEFH, EME2, FEZF2, PRRG3, OR1L6, ZNF577, HMBOX1, SLC25A48, NR5A2, PTMA, CCDC61, INPP5F, MRGPRX4, CHCHD10, ZNF215, TOM1L2, PTX4, OLFM1, STAC2, ART4, ZFAND4, MARCHF11, PAPPA, CD2, LHX6, IMPACT, MATN3, DNM1, CKLF, ITGA10, NKPD1, KRTAP5-11, HLA-B, SMIM5, OR4D10, CKMT1A, CRABP1, NHLRC4, GCM2, CNTFR, NYX, MARCHF3, FBXW12, PPP1R26, C8B, PAFAH2, ZNF717, NPAS1, SCAMP5, PTGDR2, ALDH1L2, ADAMTS1, FAM131C, ZRANB3, RD3, RMND5A, SPRR1A, VWF, MOB1B, KCP, MIEF2, TMEM108, TAS2R4, S1PR4, PI3, CLDN9, NPY, H1-7, ZNF474, PKP1, EFHB, KCNG1, NNAT, PGGT1B, AQP4, UBE2D3, PCSK1, SEC16A, CDKN2A, GPR3, GYG2, HMCN1, DOCK5, NOP14, BTBD19, CCK, OTOA, CYP4F12, SLC7A14, GPBAR1, FIG4, RHBDL1, SOX11, GGT6, MTHFD2L, ADAMTS13, CFC1, HIP1, MPZ, LRRTM1, ARHGAP29, DNAH17, ZSCAN20, YTHDF2, SRRM4, ADAMTS5, ZNF91, CBX3, RBL1, LIN9, ILDR1, GDPD3, ASAH2, KRT16, RASGRP3, AARD, CKAP2, SDK1, PGAM4, ZNF230, ASB5, THEM4, AOX1, SERPINB2, RARA, ZBTB16, HIPK1, KIF22, ZNF391, FADS6, TCP1, WDR6, CIT, P2RY4, TTI2, CALHM1, TFAP2E, SECTM1, PTPN5, REXO1, TRAPPC13, EFR3B, TLR4, BTBD16, AJAP1, SORL1, TMEM40, ADAM32, PLAAT2, ZNF718, CASP14, CXCR3, WDR26, FAM3D, CTBP2, TBL1X, CYTH1, GRID1, CHST13, ZNF81, TTC9C, ZNF260, SNRPC, FNDC3A, MYPN, ICA1L, NPW, GBX2, LMTK1, TSHZ2, REN, ABHD17A, SFRP2, ZNF484, FAM171B, LRRC43, IL23A, LRRC36, SPATA46, OLFM3, PHF20, GDPD5, PDE4D, NDRG4, IFI27, BHLHA9, GJB1, LMO7, OR52I2, HELQ, SIRAL2, PAQR4, STARD9, PHEX, SEMA3D, TPM3, CD40, SSMEM1, TRIM15, GRIK3, OTULINL, VSIG8, CALHM5, SEC14L3, BFSP1, SDC2, HDAC11, SCGB1A1, SLC25A51, IFNL2, ZNF836, MYO1F, NAPSA, VCX2, IL2RG, SLC22A7, F2R, TRAF1, TMEM240, VWA5B2, TMSB4X, KCNMB1, SPON1, KCNK16, NICN1, SSH2, SLC6A17, CCDC78, IL10RA, OCIAD2, PRB3, TIPE2, ZNF700, HBB, ADAMTSL5, MYO16, ORC1, NKX2-1, SPRR2D, P2RX6, SCRT2, HLA-DRB5, BAIAP2, FOXA1, CYP17A1, NFATC2, KRT40, ABLIM2, MYLK4, TCF7L2, C18orf32, BPNT1, GRM4, PPA2, TTYH1, NATD1, LMX1B, PHYHIP, WBP2, EXOC3L1, PYGM, EVX2, ALDH1A1, NME9, RDH11, GBGT1, SNURF, H2BC17, SPATA21, CYP3A4, PDE11A, NLRP5, STMN4, LYPD1, PGPEP1, COL8A2, LRRC10B, FABP6, PSIP1, C4orf36, GPR18, DDX6, TRIM23, IKZF2, TMEM53, DUOXA2, USHBP1, IL6ST, NKD2, QKI, ALPP, RAG2, HTR5A, ZNF728, DEPDC5, IRGM, PPARA, KRTAP12-4, AZGP1, NAA38, RTN1, TRARG1, GDF7, GUCY1A2, LHB, SFTPB, POMC, FAAP24, MAP6, HBD, EPO, RHBG
